Gene lists read by software from the paper's tables and supplementary files (Rummagene). Names were converted to human gene symbols, whatever the organism studied; row order is not kept.

Genes (16): HAVCR2, CD19, CD160, TIGIT, IL2, CD4, CD14, CCR7, CD8A, LAG3, CD28, CD27, TNFRSF9, CTLA4, CD244, NCAM1
Column: DataSheet_1.docx-0-Marker
Caption: and cell surface stained using antibodies to characterize cell type and exhaustion markers ( **Supplementary Table 1**)  Click here for additional data file

Paper: PMC8119878
